Paper: PMC12111056
Source: Rummagene, which extracts columns of genes from supplementary tables. Genes are given as human symbols even where the study used another organism, and not in the table's order.

Column: genes-16-00548.nxml-Table_1-Site_18
Genes (5): SULT4A1 NMT1 BRD2 NNT CX3CL1

Column: genes-16-00548.nxml-Table_2-Site_7
Genes (5): BRD2 NNT CX3CL1 SULT4A1 SLC22A7
